Gene lists read by software from the paper's tables and supplementary files (Rummagene). Names were converted to human gene symbols, whatever the organism studied; row order is not kept.

Genes (6): ASIP, BCO2, EDA, EIF2S2, FST, RALY
Column: 41598_2024_67595_MOESM1_ESM.docx-1-Gene_Abbreviation

Paper: PMC11269716
